Gene lists read by software from the paper's tables and supplementary files (Rummagene). Names were converted to human gene symbols, whatever the organism studied; row order is not kept.

Genes (9): FAU, RPS29, RPS23, RPS27, RPS24, RPS28, HTR1E, RPS25, RPS26
Column: sj-pdf-1-sph-10.1177_19417381241285037.pdf-8-S22

Genes (11): RPS18, RPS19, RPS21, RPS24, RPS15, RPS25, RPS23, RPS13, RPS17, RPS16, RPS20
Column: sj-pdf-1-sph-10.1177_19417381241285037.pdf-10-S9

Paper: PMC11556568
